Source: Rummagene, which extracts columns of genes from supplementary tables. Genes are given as human symbols even where the study used another organism, and not in the table's order.

Genes (7): CD14, TLR4, CCL2, PTGS1, IL12A, TNF, NOS2
Column: 1477-5751-5-15.nxml--Gene
Caption: re-genotyped blindly. The probes and primers for the genotyping reactions are reported in Table **2**  PCR primer and TaqMan® Probe SequencesTLR4CD14MCP1IL12ANOS2ATNFPTGS1

Paper: PMC1634873
